Paper: PMC11133194
Gene lists read by software from the paper's tables and supplementary files (Rummagene). Names were converted to human gene symbols, whatever the organism studied; row order is not kept.

Column: 13428_2024_Article_2379.nxml-Table_6-Label
Genes (10): CRB1, IMPDH1, PDCD2, PRPF31, PRPF8, RHO, RP1, RP2, RP9, TULP1
